Paper: PMC10540236
Gene lists read by software from the paper's tables and supplementary files (Rummagene). Names were converted to human gene symbols, whatever the organism studied; row order is not kept.

Column: Table_5.XLSX-Whole_network-The_entire_network
Caption: Click here for additional data file
Genes (111): BTG2, ARF3, SH3BP2, BAG6, IGF2R, ARFRP1, STOML2, ZNF786, YPEL3, MRPL27, BANF1, DNTTIP1, GPS1, CARHSP1, FANCG, ACSF2, CAMK2D, HDAC1, HSDL1, RNF185, ERBB4, CARD10, PABPC1, LSM8, ENG, GALK1, LSM2, IGFBP7, FGGY, MAPK8, HSF2BP, PKM, POLE4, CNOT7, GET4, UBC, SEC11C, EPHB4, RASSF1, MEF2A, PSMB3, ANP32A, KDM1A, PRKRA, FOSL2, AP5S1, PDF, MRPS22, HYOU1, MRPL41, CLU, ENKD1, NAA38, BANP, POLR1A, NME4, ITPR1, RNF5, POLRMT, PREPL, UBE2D2, GCN1, NUDT1, NUP133, DOT1L, NPC1, SERP1, HDAC3, MYBBP1A, WDTC1, DUSP4, TCEAL9, B3GNT2, THAP11, RPA1, PSMD2, S100A4, STK11, UBE2J1, ZNF574, SYNPO, LITAF, UBTD1, EPB41L1, OGFR, OXLD1, RPS2, ASPSCR1, CANX, MTM1, WIPI1, RASA1, TNK2, RPS6KB2, HDAC6, PLCD3, HRAS, PRDM2, CDC42, DNAJC16, LAGE3, WWOX, RUSC1, TMED10, PNMA2, ABHD17A, GDF15, SLCO4A1, H3C12, SLC36A1, DDB1

Column: Table_5.XLSX-Down_in_DBTRG_only-Downregulated_only_in_DBTRG-05MG_following_WWOX_overexpression
Caption: Click here for additional data file
Genes (6): DUSP4, SLC36A1, IGF2R, CLU, SH3BP2, ZNF786

Column: Table_5.XLSX-Up_in_DBTRG_only-Upregulated_only_in_DBTRG-05MG_following_WWOX_overexpression
Caption: Click here for additional data file
Genes (19): THAP11, OGFR, PDF, PLCD3, FOSL2, UBTD1, POLE4, ARFRP1, WDTC1, GET4, YPEL3, HSF2BP, ENG, RUSC1, CARHSP1, SLCO4A1, FGGY, ACSF2, S100A4

Column: Table_5.XLSX-Down_in_all_cell_lines-Downregulated_in_all_cell_lines_following_WWOX_overexpression
Caption: Click here for additional data file
Genes (42): PSMB3, BANF1, ZNF574, ABHD17A, POLRMT, EPHB4, KDM1A, RNF5, RPS2, AP5S1, STOML2, RPA1, NME4, GPS1, BAG6, MRPL27, HDAC1, LAGE3, ARF3, IGFBP7, PKM, RASSF1, NUDT1, GALK1, ANP32A, DOT1L, ENKD1, MRPL41, CARD10, SYNPO, PSMD2, GCN1, RPS6KB2, OXLD1, DNTTIP1, MYBBP1A, HRAS, NAA38, LSM2, STK11, FANCG, ASPSCR1

Column: Table_5.XLSX-Up_in_all_cell_lines-Upregulated_in_all_cell_lines_following_WWOX_overexpression
Caption: Click here for additional data file
Genes (26): ITPR1, B3GNT2, NPC1, CAMK2D, GDF15, SERP1, BTG2, TMED10, RNF185, HSDL1, PREPL, PRDM2, PNMA2, DNAJC16, LITAF, MTM1, HDAC6, TCEAL9, UBC, SEC11C, WIPI1, WWOX, UBE2J1, EPB41L1, MEF2A, PRKRA

Column: Table_5.XLSX-Mixed-Mixed_cell_line-specific_profile_following_WWOX_overexpression
Caption: Click here for additional data file
Genes (18): MAPK8, HYOU1, BANP, POLR1A, PABPC1, CDC42, DDB1, RASA1, HDAC3, ERBB4, LSM8, MRPS22, H3C12, NUP133, TNK2, CANX, CNOT7, UBE2D2

Column: Table_4.XLSX-T98G_drivers_green_module-Gene_list
Caption: Click here for additional data file
Genes (59): EIF4G3, ZNF786, ANKRD11, FNIP2, SRPX, RNF185, IGF2R, CTIF, DAP, NT5C2, TCEAL4, ENOPH1, PLPP5, UXS1, WASHC2A, FGF13, ERLIN2, SLC48A1, ALDH6A1, TMED10, XPA, WFS1, CCNI, NEK11, FGFR1OP2, SNX24, AMMECR1, PRELID3A, ABCA1, VGLL4, YOD1, EBF1, BTG2, SRGAP2C, PRKRA, OTUD3, CLU, MITD1, DYNLT3, SEC11C, ZNF407, GNPDA1, HDAC6, DAAM1, SNAPC5, STAC, SMIM14, KIAA0513, HSDL1, MEF2A, EPB41L1, ZBTB20, NDUFA12, TM2D2, PSEN1, TMBIM6, SLIT2, YIPF5, ITPR1

Column: Table_4.XLSX-T98G_drivers_pink_module-Gene_list
Caption: Click here for additional data file
Genes (111): DNM1, FLNB, MICALL2, GPS1, TMEM51, UBL5, RUSC1, CLK2, S100A4, VAMP8, PIEZO1, EME2, TUBA1C, WDR54, MYH9, C8orf58, PSMB8, TMEM44, CEP131, DCAF15, CHST12, SLCO4A1, NUP85, C1orf53, MRPL41, SYNJ2, H4C5, MXRA7, EGLN2, MED11, RAB1B, CISD3, TBCD, RABEP2, H2AC6, SDC1, IGFBP7, DPP3, SAMD14, DCAKD, ACSF2, MRPL27, MT2A, TRAF2, ACADVL, SCRN2, PACS1, DDX54, DHRS11, SMARCD2, C1orf216, LYPD1, SDF2, FN3KRP, RDM1, TP53I3, CNP, RNF5, FOXK2, SGSM2, NME4, SAMD1, VPS52, ST3GAL2, CD44, ZNF263, RILP, MYO1C, MTFP1, LAYN, PSMB3, LSM2, MAFK, AFMID, RAB34, H4C8, PLCD3, MRPS28, GRB2, TPCN2, UPF1, VPS26B, TADA2A, GALK1, S100A6, APEX2, URM1, NAA38, MAP3K3, SARS2, TUBB, RASA3, CYB5D2, ENG, OXLD1, AGBL5, AKT1, HDGF, ACTR1B, ELAC2, C6orf52, CD82, TM7SF3, BAG6, CCAR2, COL6A1, GNA12, PANK2, ZNF574, MRPS24, TNIP1

Column: Table_4.XLSX-T98G_green_pink_GSEA-Unnamed_0
Caption: Click here for additional data file
Genes (170): CD44, MAP3K3, OTUD3, EME2, NDUFA12, RABEP2, SAMD14, MXRA7, SRGAP2C, ST3GAL2, CLK2, LYPD1, CTIF, VGLL4, TBCD, AGBL5, ZNF263, DYNLT3, TUBB, ENOPH1, XPA, RNF5, CISD3, H4C5, DDX54, TCEAL4, VPS26B, ITPR1, TP53I3, DNM1, FLNB, CD82, CHST12, CNP, AMMECR1, C1orf53, YIPF5, UXS1, SCRN2, NT5C2, TUBA1C, RNF185, S100A4, FGFR1OP2, TRAF2, SNAPC5, NME4, TNIP1, DCAKD, EIF4G3, ACTR1B, EGLN2, ZBTB20, SNX24, H2AC6, HDAC6, H4C8, AFMID, DHRS11, YOD1, APEX2, SLIT2, PRELID3A, AKT1, SGSM2, RAB34, RDM1, ELAC2, ACSF2, SMIM14, HDGF, TM7SF3, VPS52, RASA3, GNPDA1, RILP, PSMB8, UPF1, BTG2, VAMP8, WFS1, SDC1, MT2A, TADA2A, UBL5, SAMD1, CCAR2, WDR54, LSM2, MRPS24, SYNJ2, C1orf216, CYB5D2, PLPP5, SLCO4A1, PACS1, FGF13, C6orf52, GNA12, MTFP1, PSEN1, MYH9, LAYN, IGFBP7, TMEM44, RUSC1, NUP85, CCNI, MRPL27, SEC11C, MEF2A, IGF2R, TMEM51, ACADVL, SLC48A1, PSMB3, COL6A1, C8orf58, MRPL41, PANK2, ANKRD11, ZNF786, STAC, EBF1, NEK11, DAP, EPB41L1, URM1, MRPS28, NAA38, RAB1B, OXLD1, GPS1, ENG, ABCA1, DAAM1, ZNF407, HSDL1, DPP3, SMARCD2, SARS2, MITD1, PIEZO1, FNIP2, KIAA0513, ZNF574, SRPX, MICALL2, WASHC2A, TMBIM6, DCAF15, CEP131, MYO1C, MED11, ALDH6A1, MAFK, ERLIN2, PRKRA, CLU, BAG6, FN3KRP, S100A6, GALK1, PLCD3, TPCN2, TM2D2, SDF2, FOXK2, GRB2, TMED10

Column: Table_4.XLSX-U87MG_drivers_green_module-Gene_list
Caption: Click here for additional data file
Genes (39): PNMA2, DAP, SLC36A1, WWOX, UXS1, STAC, SPTBN4, IGF2R, CTNS, DUSP4, LITAF, MROH8, DYM, SH3BP2, AMD1, ASAH1, NEK11, MTPN, MEGF9, PRELID3A, CLU, HDAC6, TNPO3, FAM110B, GNPTG, ATP9A, SEC11C, PRKRA, TP53INP1, CAMK2D, CTIF, SLC9B2, RESF1, KIAA1671, KIF5A, EPB41L1, ERLIN1, FEM1B, MARCHF6

Column: Table_4.XLSX-U87MG_drivers_pink_module-Gene_list
Caption: Click here for additional data file
Genes (128): SORBS3, GSN, MYBBP1A, RBKS, S100A4, FOXP4, PEX10, DRAP1, LEMD2, DTNBP1, RPS6KB2, SRRD, DNM2, KDM1A, GLRX5, LAYN, EZR, GET4, MSRB2, ORAI2, IGFBP7, ZNRF1, RNF5, ACTR1B, ZMIZ2, GTF3C4, SHB, BAG6, DMAC1, DDR1, FOSL2, GCN1, RAB1B, REXO4, PAFAH1B1, SNF8, ENG, FADD, TBC1D10A, PKM, STOML2, CARD10, CCDC87, UQCC3, AURKAIP1, MAP3K14, C8orf58, C1QTNF1, SERPINB6, SYNPO, DNM1, ZNF324B, WDR59, MXRA7, TPCN2, THAP11, BANF1, SNRNP25, TCFL5, DBN1, TRAPPC1, FANCG, LAGE3, DCTN3, TUBB, NEK6, APBB1, NUDT2, COPRS, OBSL1, PLCG1, NFKBIA, ARF3, NPEPL1, PACS1, CD82, C6orf52, SDF2, PSMB3, MXD4, CARS2, SMAD6, ST3GAL4, TMEM11, BID, GPS1, UBL4A, AMOTL2, DPP3, ERI3, H3C10, CCDC28B, PUSL1, ASPSCR1, SDC4, RCC1L, DBNL, TUBB2A, EIF5A, ACSF2, GNA12, PSMD2, C1orf35, PTK7, WDTC1, ST3GAL2, LDOC1, SDHAF1, MYPOP, PSMG4, PGAM1, POLE4, PAXX, DVL1, TMEM134, CHLSN, MRPL27, TNIP1, AP5S1, SNX21, DUS1L, PMS2, NIBAN2, CHST12, ALDH3B1, HSF2BP, TMEM9, CORO1B

Column: Table_4.XLSX-U87MG_green_pink_GSEA-Unnamed_0
Caption: Click here for additional data file
Genes (167): ERI3, DPP3, AMOTL2, RBKS, UQCC3, PACS1, FAM110B, THAP11, PSMG4, C8orf58, ASAH1, RNF5, DRAP1, TNPO3, C1orf35, TRAPPC1, MAP3K14, LITAF, GSN, RPS6KB2, SH3BP2, PSMB3, PEX10, SNF8, PGAM1, ST3GAL4, ACSF2, PNMA2, LAGE3, RCC1L, SDHAF1, TMEM134, DVL1, IGF2R, TBC1D10A, PKM, DNM1, FOXP4, NPEPL1, POLE4, MARCHF6, RAB1B, CHST12, CHLSN, ORAI2, PRELID3A, PTK7, SLC9B2, SORBS3, TMEM11, PUSL1, SERPINB6, FADD, CARD10, SRRD, FANCG, C1QTNF1, GPS1, APBB1, WWOX, SLC36A1, OBSL1, CLU, CCDC28B, MRPL27, NUDT2, DMAC1, DDR1, STAC, FEM1B, EPB41L1, CARS2, S100A4, ARF3, BID, MSRB2, TUBB, CORO1B, SNRNP25, WDTC1, HSF2BP, TCFL5, SPTBN4, PMS2, DYM, GNPTG, DTNBP1, KIF5A, DNM2, SDC4, SHB, DCTN3, ZNF324B, SEC11C, ERLIN1, TMEM9, REXO4, TPCN2, LAYN, AMD1, UBL4A, KDM1A, GLRX5, LEMD2, C6orf52, DUSP4, PAFAH1B1, GET4, FOSL2, BAG6, PRKRA, HDAC6, TNIP1, AURKAIP1, MTPN, MYPOP, RESF1, LDOC1, EIF5A, PLCG1, AP5S1, CTNS, PSMD2, UXS1, BANF1, ZNRF1, MEGF9, CD82, DUS1L, NIBAN2, NFKBIA, IGFBP7, TUBB2A, MROH8, NEK6, DBN1, ALDH3B1, GCN1, ST3GAL2, PAXX, SNX21, COPRS, WDR59, TP53INP1, CTIF, EZR, MXD4, MXRA7, SDF2, NEK11, GTF3C4, SMAD6, KIAA1671, ATP9A, DAP, H3C10, ACTR1B, GNA12, SYNPO, CCDC87, ASPSCR1, MYBBP1A, ZMIZ2, DBNL, CAMK2D, ENG, STOML2

Column: Table_4.XLSX-U251MG_drivers_green_module-Gene_list
Caption: Click here for additional data file
Genes (28): TP53INP1, SLC9B2, EIF4G3, CCNI, SSH1, HSDL1, TMED10, DNAJC16, STBD1, PRKRA, WFS1, PRDM2, GNPTG, AMD1, CAMK2D, SPATA2, SRGAP2C, ITPR1, SLC36A1, OTUD3, KIAA1671, DYNLT3, TMBIM6, SLTM, SRPX, ABCA1, MITD1, WDR20

Column: Table_4.XLSX-U251MG_drivers_pink_module-Gene_list
Caption: Click here for additional data file
Genes (90): RPS2, SOX12, AP5S1, PLEKHG5, RPUSD3, METTL26, TWF2, SAE1, ACAA1, HDAC1, EIF4A3, NME2, AURKAIP1, ACTB, MAP2K7, CPNE2, BID, STK11, ROGDI, ANP32A, RABGGTA, BAG6, PPP4C, GCN1, H2AC6, IGFBP7, SNRNP35, ASPSCR1, CAPNS1, PXMP2, MYH9, CARHSP1, PLEKHO1, CEP131, PPP1CA, BMP1, FAAP20, ACADVL, RHOT2, PRRT3, CARS2, LIAT1, BSG, TTC38, FLNB, TLN1, UBTF, E4F1, DEF8, PLCD3, TBCD, GEMIN4, SAC3D1, AIP, AHCY, TRIR, H2AC20, WDR18, BCAS4, INPPL1, DHX30, RNF5, SRRD, AFMID, ERI3, EGLN2, H4C5, NSMF, NDUFS8, MXD4, RRP36, PHF23, DGKZ, COA3, HOOK2, MIEF2, CORO1B, POLRMT, PABPN1, ZNF574, CYC1, EZR, SERPINB6, ZCCHC3, ARRB2, PSPC1, RPL15, EDC4, LOC102724023, EIF2B5

Column: Table_4.XLSX-U251MG_green_pink_GSEA-Unnamed_0
Caption: Click here for additional data file
Genes (118): STK11, SLTM, PRRT3, TBCD, SRRD, LOC102724023, KIAA1671, SLC9B2, H2AC6, WDR18, PPP1CA, ACADVL, EIF2B5, RHOT2, MXD4, AHCY, INPPL1, EZR, RPL15, BCAS4, RPUSD3, MITD1, METTL26, CEP131, ACAA1, AP5S1, CARS2, EDC4, CYC1, H4C5, AMD1, DHX30, CARHSP1, BSG, AIP, WFS1, GNPTG, MYH9, PRDM2, SSH1, RABGGTA, FAAP20, DYNLT3, RRP36, TP53INP1, UBTF, TMBIM6, PRKRA, ITPR1, EGLN2, PLEKHO1, TLN1, HSDL1, SPATA2, NSMF, MAP2K7, HDAC1, AFMID, COA3, SNRNP35, TRIR, SERPINB6, CCNI, CORO1B, H2AC20, SRPX, DNAJC16, GCN1, BID, PABPN1, SAC3D1, DEF8, RNF5, NME2, IGFBP7, RPS2, PSPC1, TMED10, ARRB2, BAG6, ZCCHC3, PPP4C, SOX12, EIF4G3, DGKZ, BMP1, FLNB, ROGDI, CAMK2D, ANP32A, ZNF574, ACTB, GEMIN4, CPNE2, POLRMT, TWF2, WDR20, STBD1, CAPNS1, SLC36A1, ASPSCR1, HOOK2, E4F1, SAE1, ABCA1, MIEF2, LIAT1, EIF4A3, PHF23, PXMP2, NDUFS8, AURKAIP1, ERI3, OTUD3, SRGAP2C, PLCD3, TTC38, PLEKHG5

Column: Table_4.XLSX-DBTRG-05MG_drivers_green_module-Gene_list
Caption: Click here for additional data file
Genes (32): LYRM1, TCP11L1, SNAPC5, ATP9A, NPTN, PDP2, DUSP4, ITPR1, PRDM2, HSDL1, TMED10, EIF4G3, ZNF786, ARMC2, MTM1, WFS1, NT5C2, MIA3, PPIL6, RMND5A, WIPI1, TTPAL, CLCN3, DAAM1, WASHC2A, TNPO3, FTH1, HDAC6, EYA4, WWOX, MEF2A, TUT4

Column: Table_4.XLSX-DBTRG-05MG_drivers_pink_module-Gene_list
Caption: Click here for additional data file
Genes (122): FOSL2, ARF3, FBRSL1, MRPS28, GTF3C5, ZNF574, BSG, NEK6, NIBAN2, NELFB, PAXX, ZMIZ2, MRPS26, RASSF1, GCN1, DCTN3, GPS1, PYCR3, PSMD2, RPA1, PITX1, PGAM5, COX7A2, SCRIB, HSF2BP, DDX54, MPDU1, SIGMAR1, G6PC3, SAC3D1, ACAA1, SAMD14, FGGY, PANK2, AHCY, ZDHHC12, MAP2K7, RAB35, MCRS1, H2AC20, HDAC7, TUBA1C, USP20, MEPCE, ABHD12, SNRNP35, HRAS, TPRA1, PSMB3, BANF1, ASB6, NCBP2AS2, PPP2CB, TBC1D10A, DGAT1, PHB1, ANAPC2, ZC3H3, ACD, REXO4, MRM1, NUDT1, ARHGEF1, SAE1, UBL5, DRAP1, UBAC1, MTCH1, PUF60, SSNA1, STOML2, UBTF, TWF2, MICALL2, MRPL41, THAP11, RUSC1, NSMF, SH3GL1, MXD3, PXMP2, FANCG, TARBP2, LSM2, CARHSP1, LRCH4, CALM3, EGLN2, DHX30, CYC1, AKAP8L, ATG4D, POLE4, EIF2B5, AP5S1, NUP85, UBTD1, GNB2, TLN1, DGKZ, TRAF2, S100A13, CISD3, SLCO4A1, ARHGDIA, ANAPC5, RASA3, ZNF316, H1-2, CCAR2, RAB34, OCIAD2, H4C8, S100A6, ENDOG, BMP1, MYBBP1A, TRIM41, YIPF2, TMEM250, KDM1A, ELAC2

Column: Table_4.XLSX-DBTRG-05MG_green_pink_GSEA-Unnamed_0
Caption: Click here for additional data file
Genes (154): RPA1, TUBA1C, ABHD12, TMED10, ITPR1, H2AC20, ELAC2, SIGMAR1, AHCY, RUSC1, GNB2, CISD3, NUDT1, S100A13, HDAC7, MEPCE, EIF2B5, TRAF2, PSMD2, MICALL2, NELFB, PITX1, FGGY, NIBAN2, DAAM1, NSMF, RAB35, ZNF786, KDM1A, SCRIB, ARHGDIA, PSMB3, DRAP1, PRDM2, FANCG, HDAC6, NUP85, CCAR2, BMP1, SSNA1, GPS1, SH3GL1, USP20, THAP11, MTCH1, CYC1, PXMP2, TNPO3, MIA3, OCIAD2, MRM1, MPDU1, BSG, WIPI1, NEK6, ANAPC5, UBTF, ZC3H3, TARBP2, TCP11L1, MRPS26, HSDL1, RASA3, ANAPC2, MXD3, PAXX, AKAP8L, TWF2, PPP2CB, TUT4, DCTN3, ACD, BANF1, UBTD1, NCBP2AS2, TPRA1, GTF3C5, CLCN3, LYRM1, TMEM250, FOSL2, WASHC2A, EGLN2, ARMC2, DGKZ, ASB6, TBC1D10A, PPIL6, S100A6, RASSF1, PUF60, SNAPC5, FTH1, DGAT1, TTPAL, MCRS1, PANK2, H4C8, ACAA1, MYBBP1A, PDP2, NT5C2, DDX54, FBRSL1, SAC3D1, WFS1, TRIM41, UBAC1, YIPF2, SAE1, EIF4G3, HRAS, MRPS28, SNRNP35, ZDHHC12, RMND5A, DUSP4, MTM1, ZNF574, ENDOG, CARHSP1, EYA4, WWOX, DHX30, RAB34, PGAM5, LRCH4, H1-2, NPTN, STOML2, POLE4, TLN1, HSF2BP, AP5S1, PHB1, ARF3, LSM2, COX7A2, ATP9A, ATG4D, ZNF316, MAP2K7, UBL5, ARHGEF1, MRPL41, CALM3, SAMD14, PYCR3, MEF2A, GCN1, G6PC3, SLCO4A1, ZMIZ2, REXO4

Column: Table_1.XLSX-U87MG_mutations-254_alterations_in_215_genes
Caption: Click here for additional data file
Genes (213): SIGLEC8, ANKRD36, PPP1R12A, PCDHB13, OSBP, OR2D2, MOB3B, CNTNAP3, MYH4, MMRN1, XPC, PAPPA2, SYN2, OR4N5, NLRP13, MT-ATP6, CEACAM20, DOCK10, SPATA7, RFWD3, PHF14, HEPACAM2, PI16, TCHH, SIGLEC11, C6orf132, HOOK1, UNC45B, MUC5AC, CCDC187, ULK1, MYH6, EMSY, HMGCL, MYH10, ZNF66, ANKDD1A, MAGEC1, OBSCN, PRAMEF18, FOXM1, SRCAP, UGT2B11, GXYLT1, RESF1, MT-CO3, TDRD7, PARD6G, CDKAL1, OR52K2, RBM42, LILRB1, GNG12, CCL4L2, TLR4, PCED1A, ADRB1, AP3B1, UGT2A1, SAP30L, SLC44A3, ITPRIPL2, UCHL1, PEA15, SVEP1, LCOR, HOXD3, SLC25A5, PMP2, MTCL1, CC2D2B, CYC1, ZBED3, TNN, SMG6, CACNA1E, MT-ND4, LRIT1, C2CD3, NF1, SLC29A3, MYLK, CFDP1, CHORDC1, USP28, DNAH12, MCF2L, SYNE2, USP35, ATP6V1B1, ZNF317, SLC6A12, ATP10A, RPS6KC1, SCUBE3, RIOK3, CELSR1, GOLGA6L1, LRFN2, KRTAP4-1, PRAMEF15, MYBPC1, EPHA3, SLC25A27, MUC5B, KIR2DL3, DEF6, DNAH2, MACROH2A1, WDR97, PPP3CA, SALL3, DACT2, XIRP1, TMEM95, DNAH9, TOMM40, CYP2D6, DOK2, UGT2B15, CLTCL1, LILRA2, CLEC6A, C1QTNF2, NBPF9, NANS, MT-ND6, DNAH7, RTEL1, CCDC81, KIF1B, MT-CYB, MN1, ZXDC, IFIT3, L3MBTL3, MUC3A, NPRL3, GTPBP6, SLC18A1, SH3RF1, SPATA31A6, PTEN, BMPR1A, SSH1, ZNF831, GOLGA6L4, TNK2, ABCB10, DOCK7, TEX15, KRT75, AFF3, PPIAL4A, RASL11B, GOLGA7B, MT-ND5, ERCC6, CRISP1, ZNF398, ATRX, POM121L12, ZNF354C, EXOC1L, SLC12A5, KCNK16, TAX1BP1, TRIM37, FCRL4, TMEM14B, DGKZ, MYO15B, CCNB1IP1, MZF1, TAS2R19, TTC39C, SLC35A4, EFTUD2, RBM48, MUC16, COPG2, OR9G1, MT-ND4L, CABLES1, PNKD, OTOF, KIR2DL1, MT-CO1, ZNF423, SLC6A17, SEMA3A, SPATA31D1, OR8U1, SLC4A3, PGAM1, MYO16, PTGER4, EPHX2, ZNF469, RNF133, VGLL2, FAM193B, RAB6D, MASP1, DOCK8, ZNF229, TRAF7, OR2L2, IQSEC3, TAS2R45, FSHR, PRRC2C, TDRD9

Column: Table_1.XLSX-U87MG_gene_fusions-Unnamed_1
Caption: Click here for additional data file
Genes (22): ARF1, TAF5L, MMP2, GAPDH, IL4R, SLC1A5, DCAF6, PSAP, CARHSP1, BBC3, PKM, VIM, EEF2, SPAG7, EIF1, SNX32, ST3GAL2, PPP1R13L, JSRP1, BCAS4, FTH1, SACS

Column: Table_1.XLSX-U87MG_gene_fusions-Unnamed_2
Caption: Click here for additional data file
Genes (21): LINGO4, KATNIP, MT-ND4, TMSB4X, MT2A, FTH1, IGSF8, ZNF541, S100A6, STUM, MT-CO1, MT-ND4L, CAMTA2, ACTB, GAPDH, ACTG1, RPS28, FCGRT, COG4, SGCG, PKLR

Column: Table_1.XLSX-T98G_mutations-489_alterations_in_464_genes
Caption: Click here for additional data file
Genes (463): C19orf38, C5AR2, RESF1, TOP3B, ZNF280A, SPATA19, ADGRB3, PTEN, CREB3L3, AP4B1, CAPN15, ZNG1F, MUC3A, SRSF2, TLX1, OR4K14, LCN9, OR13C8, OR2G2, FAM135B, HLA-B, SRSF3, ERG, DEFB126, CTSW, KDM5A, ARGFX, ATP2C2, SLC17A3, SLC2A9, ZNF701, PYGB, MAGI2, OR1C1, UBR4, RCBTB2, ATP4B, KIR3DL3, CTNNB1, DCC, CRB1, IFNB1, TAS2R45, OR4C11, CNTLN, FDCSP, GRAMD1B, SECISBP2L, DAB2IP, KEL, TCF12, CD93, PPT1, MRFAP1, STIM1, LRP1B, NPPC, NFE2, OR9G1, SHPRH, MAP3K19, MT-ND5, MKX, COL4A4, SLK, SIX1, MAP3K5, PER1, PLD5, HEG1, ARAP3, MGA, HIP1R, NOTO, NUP188, CD19, CFAP43, SLC26A6, KYNU, DISP1, SDK1, OR13C4, EFCC1, ANO5, SPDYE6, CCDC88B, SETD2, AMD1, SEMA6B, GPR149, AGAP3, KRTAP10-1, KPTN, SRRM5, GSTT4, MTUS2, MYO18B, NFRKB, C10orf90, RIN1, SNAPC2, CEP83, TP53, PRKG2, CASP4, XCL2, SLX4, RIF1, C1QTNF9, CLIC5, SLC19A2, CPNE5, UTY, ELAVL3, DMD, IL5, LRRC18, CRHR2, BAIAP2L2, PRAMEF9, OSBP2, FOSL2, MAPK15, MT-CYB, P2RY2, RBFOX3, RANGAP1, MAK, PTPRH, C1R, UBA3, F13A1, PCMT1, ALOX5, SS18, SLC13A3, SPECC1L, ZNF250, HIVEP1, FAT4, RASEF, HECTD2, ETNPPL, COL6A6, GDA, ZBTB39, ALDOB, SLIT1, PEX13, PRKCI, PLEKHF1, FLT4, SLAIN2, POF1B, CCDC34, BCAT2, UNC5CL, H6PD, ZNF816-ZNF321P, PIMREG, NAALADL2, BBS10, ADAMTS7, CDHR2, LILRA6, GASK1A, PTGIS, TEAD1, BCORL1, AGXT2, BCAS3, NCLN, BLM, STRBP, ADGRA2, SNX20, GP1BA, RTL1, GPR179, FCRL6, OGFOD1, SEH1L, MYCBP2, ATP1A2, CARNS1, DEFA5, TLR3, EIF3L, IBTK, TNNI3, MYH2, OR2T4, CD2, SLC7A4, USP17L1, RAB3IL1, DNM3, GPR150, HGS, NFKB1, RETN, NCKIPSD, OR5K3, EML2, PXK, ZNF138, SLC35F4, ANXA2R, REV3L, COPB1, AFF1, N4BP2L2, DAPK2, FNTB, EIF4EBP2, BARD1, NDST4, CYP2B6, KCNH8, ZNF646, PPP4R3C, SPTA1, AK7, PIGC, HES1, TMPRSS15, FRYL, DNAH6, ZBTB32, FAM162A, CCNA2, HIF3A, JMJD1C, KIF13B, SERPINA3, PCARE, GIMAP1, ZIK1, PTPRC, UNC79, CDYL, DNA2, FLG, MAPRE3, SLC4A2, CCT6A, AK9, CYP4V2, SYNM, ODAD3, HELZ2, GRID2IP, CPNE7, MAN1C1, CD163, TMEM94, TRAPPC9, BRINP1, OSMR, OR5D18, LHFPL1, PLCB3, ITGB3, MIS18BP1, SALL1, LRIT3, WDPCP, ZNF48, ZNF213, CDK12, CHST11, AKT2, CLSTN2, HRNR, HMCN2, CLSTN1, ZNF239, MR1, CARMIL3, SLCO1B1, SPRED2, ZNF468, DPEP1, GOT2, OGFR, ERP27, CNTNAP2, LRIG2, CPXM2, BDP1, MPP7, HLA-A, KAT14, MKI67, THEMIS, MAP3K1, USP48, MT-CO2, RBSN, C16orf95, NEK11, ZNF579, ZNF808, KPRP, TSHZ3, CAPN7, JAK3, APC, XIRP1, TBC1D5, INO80D, PLBD1, BLTP2, AIFM3, B4GALT2, SLFN11, RUNX3, ZMYM6, GGCX, CHLSN, BBS12, OR2W3, FRMD1, PLXNA4, BOC, PTTG1IP, NUP155, PLPPR2, PCDH11X, ZNF517, SOX3, BOK, CEMIP2, DCDC1, ATP1A4, PKHD1, SLC34A1, SLC8A1, ORMDL3, HTT, EPHB4, PSG7, SPART, HLA-DOA, SEMA3F, ANK3, TSPEAR, DSEL, CTNNA1, OR2F1, CAMLG, TXNDC5, PTS, ZNF319, PPP1R14C, CELSR2, PSAPL1, CTSL, C6, PLEKHG6, DLL1, CNTN3, EFEMP1, NOTCH3, THSD7B, ALPL, KIAA1217, UMOD, FARP1, DNTT, LENG1, RASIP1, DES, ZCCHC14, SNX31, STAC, LAMB2, NIPAL1, CNTRL, SAMD9, NUP43, EEA1, FLNB, CACNG5, OR2T8, SLITRK1, FBXO43, IRF2, ANGPTL2, CLCN2, CD5, CNDP1, SLC35F1, RERG, SLC38A6, EVI5, RGS12, TTLL4, ELFN1, DNAH9, ABCG1, KALRN, SFTPB, TRIM58, OLAH, YY1, BCAN, ATP11B, LAMA3, PRPH2, FSIP2, PCDHA12, LILRA1, IL36B, POLD1, LEFTY1, CCL4L2, CRAMP1, EEF2, EPAS1, FDFT1, DYSF, SOCS5, SAC3D1, E4F1, OR10Z1, CACNA1C, DCHS1, SIX5, PRAMEF18, TOP1MT, TMPRSS2, TRIM13, KLF14, SLC22A17, VRK2, PRSS41, BTBD8, ZNF790, CFAP65, PCM1, DNAH10, NXPE1, PRAMEF17, QRICH1, UBN1, DACT1, CNBD1, RRP12, ESX1, SLC7A6OS, CGREF1, CHFR, ITGB2, USP43, INPP5B, BRPF1, OR13C2, PRDM7, ADGRF1, SRCAP, VANGL2, SP3

Column: Table_1.XLSX-T98G_gene_fusions-Unnamed_1
Caption: Click here for additional data file
Genes (38): COL6A3, SETX, QKI, MED27, MT-ND4L, KPNA7, PDHX, TUBA1A, CPA5, RAB17, FTL, FTH1, PKM, ZNF717, PFKL, GALK2, BAHD1, TTYH3, COQ3, MT-ND5, CYP1A1, COL1A2, NPM1, PRODH2, MT-ATP6, LRRFIP1, IGFBP4, IGFBP5, ACTB, SEMA6D, NRG4, FAXC, EDC3, PTMA, FRA10AC1, PACRG, GNAI1, CD44

Column: Table_1.XLSX-T98G_gene_fusions-Unnamed_2
Caption: Click here for additional data file
Genes (20): COL1A2, ACTB, COQ3, RAB17, MT-ND5, CYP1A1, MED27, FTL, SEMA6D, CPA5, PRODH2, CD44, PTMA, KPNA7, IGFBP5, PACRG, PKM, NPM1, MT-ND4L, NRG4

Column: Table_1.XLSX-U251MG_mutations-285_alterations_in_247_genes
Caption: Click here for additional data file
Genes (243): TP53, NAB1, GDAP2, HSPA1L, ARHGEF4, RRP12, MT-CO3, VEPH1, OPLAH, WDR36, OTOP1, FAM8A1, CRLF2, ATP10B, SYNE1, MAP3K4, TFAP2C, CD33, GXYLT1, COL13A1, LRP1B, COL4A4, NDST2, USP43, GJA8, THAP4, C1orf141, CHL1, SACM1L, NF1, WNT5A, GNB2, IL7R, CACNA1B, OR5H2, ZNF318, PIERCE2, GPR107, EPDR1, ODAD4, MUC6, MMP28, TDRD12, HLA-DRB1, OR2T4, KCNQ3, PPP4R1, UBASH3B, CHCHD6, LAS1L, XXYLT1, CSMD3, CRYBA2, KCNH1, PLK3, METTL17, TMEM237, SECISBP2, LCT, MUC16, AKNAD1, NBPF10, TTC8, ACR, FAM184B, AAAS, CCDC187, DST, ZNF836, SLC12A5, EIF3A, ABCA13, WWP1, MT-ND1, TAS2R46, TOM1L2, MMS22L, LDHAL6B, PLCB2, MOCOS, ZNF483, MKRN1, NAT10, ANKRD31, FRMPD3, PRSS1, MYH15, ATF6B, LAMC1, PTEN, CTDP1, SH2B2, SPTBN5, PHF2, SLF2, EDA, ZNF43, MUC5AC, CHIA, DENND3, DAB2, DDX51, SLC75A1, CORIN, GOLIM4, KLF18, ELF5, SETD1A, CNTNAP2, NUP205, CNN2, PRR7, ADGB, PCDH9, LRIG1, EML5, TRANK1, CILK1, NMT1, ADRA2C, FNDC1, PTPRA, SERPINB10, AKR1C1, GANC, ZNF699, DZIP1L, TBX18, PNLDC1, IER5, SEPTIN2, IL4I1, SIRPA, DMBT1, SLC67A1, FRRS1L, MAN2A1, SCN2B, TTYH2, OR9G1, DLX6, PRAMEF18, GOLGA6L4, RGL4, ZKSCAN7, PDPR, APC2, CERS5, TBC1D2, DCAF8, PKHD1L1, FAM219B, HDAC5, KRT18, RAD50, SPEF2, DNMT3B, VPS13B, GAN, SART3, GP5, SUPV3L1, DNAH5, KLF14, SETD5, PABPC3, MUC3A, PDGFA, SPDYE1, ZNF280A, NKD1, FRAS1, C8orf48, ROBO1, NEUROD4, MAP1A, PRSS3, MT-CO1, ADGRB3, DNAH2, PTCH2, WNT11, KIF1A, SLC25A5, OR8U1, ANKDD1A, RNF10, WNT1, MUC12, CNTNAP3, ROPN1B, ZNF66, PDE3B, MCM3, MACF1, OR2A12, NFAT5, TIMELESS, PRKD3, CSDE1, RLIM, FBXL5, UBC, LILRA6, PVR, WAS, CACNA1I, BCL9, HS3ST5, DNAH12, ERV3-1, ACRV1, IGF2BP2, SMARCA2, RBBP8, CRHR2, INF2, GNL3, PNMA6F, NDST3, CAPN3, FBXO30, PCDHB8, PARD3B, LAIR2, AGER, TAS2R31, BEAN1, UGT3A2, TAS2R45, UNC80, SULT4A1, GADL1, RP1, SEC14L6, SETD2, OR1J4, ARHGEF11, FES, ARHGAP23, TOX2, BAG3, TLR2

Column: Table_1.XLSX-U251MG_gene_fusions-Unnamed_1
Caption: Click here for additional data file
Genes (21): VIM, GOT2, SIAH1, MICALL2, ZKSCAN7, EEF2, DHX38, BCAS4, PSD3, CAPS, RPS6KB1, IGFBP7, PSAP, BEST1, CENPU, SLC1A5, TUBA1A, FTL, SERF2, FTH1, CNPY3

Column: Table_1.XLSX-U251MG_gene_fusions-Unnamed_2
Caption: Click here for additional data file
Genes (16): MAD1L1, PKM, SPACA1, FTL, CTSD, KIF15, FTH1, AMPD1, ACTB, RBPMS, MT-ND4L, ENPP6, TMSB4X, IGFBP7, MT2A, VMP1

Column: Table_1.XLSX-DBTRG-05MG_mutations-649_alterations_in_609_genes
Caption: Click here for additional data file
Genes (606): GIGYF1, BCL11B, OPLAH, ZNF773, LAGE3, LILRA6, CCDC62, DMD, MAK, SRPX2, ZNF600, CNST, EPX, CT47B1, FICD, MT-ND4, TTN, ARRDC1, CDIPT, ZNF43, NCKAP1L, ABHD16B, GIPR, STK11, MROH1, DNAH17, KLHDC9, FSTL3, TEKT5, VAV1, PRPF8, ANAPC7, GEMIN8, SRSF4, DRC8, PHLDB1, CATSPERT, SKOR1, INF2, PCDHB3, SPEF1, FAM221A, OTUD3, USP25, TCF19, DUS2, GARIN3, PLXNA1, AADACL4, IQGAP2, SLC6A5, CD22, TRRAP, HR, MUC5AC, GGT5, NHERF4, ANKMY1, CUL4A, MAGEA1, DTX4, GPHN, OBSCN, RPS3, ZP1, CACNB4, GOLGA3, POLR2D, TTC31, COQ5, IL15RA, MYO3B, LYST, MOXD1, A2ML1, SLC28A1, NUP210, ALDH8A1, SIPA1L3, SIN3B, MEGF6, HTR3E, USH2A, TMPRSS4, DOP1B, PKNOX2, NDST4, OR6C65, COL6A2, DAPK2, BATF2, LRRC49, ANKDD1A, MUC12, AMIGO1, EXTL1, GRK1, SCIN, ZNF646, PKLR, ZBTB9, TGM6, RC3H2, MEP1A, PLEKHO2, FER1L5, DSP, SIGLEC1, SPTB, SVIL, GPN2, PGC, VGF, SART3, ALDH1L2, VSIG10L2, ILDR2, PCNX2, SZT2, ELAVL2, XKR4, KRT83, RESF1, MICAL2, SLC5A4, SLC6A15, ITIH3, PLXNB3, DPP3, WNT11, DDX41, NR1D1, SLC38A8, ZNF222, C1orf159, ALG13, NSMAF, ACHE, CCL26, UQCRB, CHD1, PILRB, TEX11, SLC2A14, RBPMS2, CASS4, KDELR2, TUBGCP2, ZNF157, DNMT3B, ABCC11, SCN4A, HEPHL1, UQCRC1, IQUB, LAMA2, EML1, MTMR1, EP400, ARHGAP5, ATP10A, SETD1A, SMARCA2, SCRIB, PRG4, PACC1, RYR1, SLC44A3, OR52E8, IL34, ATAD3B, WIZ, LRRIQ1, B4GALT2, RGPD3, DLK1, SOS2, SLC35A4, ITIH2, PRRC1, LZTS3, SPTBN1, ROS1, MAGEB18, ZNF503, BPIFB4, RPS6KC1, FHDC1, GPAA1, RABGEF1, AXIN1, DDX55, MUC3A, LARGE2, F13A1, FN1, PLA2G4F, RETREG2, CIB4, ADAD2, SCARF2, SRSF9, ZNF99, PADI3, TBX5, ZDHHC15, CYP11A1, CYP2D6, RB1CC1, GPR149, OR5T3, PRR23E, SLC2A4RG, TAF1B, MOV10L1, PIWIL2, MAMLD1, GJB4, PDE10A, LPCAT2, NUBP1, RNF17, MNMIP1, CCL7, KATNB1, KEL, POT1, INTS8, CCDC180, KLHDC4, CAND2, USP38, DBN1, FHOD1, SSX7, NSD2, PRUNE2, ATP2A3, SLC6A18, EFCAB3, FLG2, COLEC10, SACK1A, MAGEC1, MUC16, HIPK3, ARV1, IQCF6, PM20D1, FZD6, DCTN4, MLXIPL, PPP1R3D, MARCO, SEPTIN8, TRIM66, SHANK1, NLRP13, NOMO1, KLF1, HLA-B, ADAR, KIF17, WNK3, NPFFR1, GALNT17, DGCR8, SNX19, CACNG3, GAL3ST4, ARHGAP20, SH2D2A, NCKAP1, CASP3, TRHDE, RBM20, DNMT1, HIVEP1, ARSF, CCDC69, KIAA1210, IL4R, ZNF484, ITIH5, SLC5A7, SOHLH1, CGNL1, AMELX, PJA2, KLHL34, ADAMTSL1, CRTAC1, CYP2C8, CLSTN1, FLII, RGL4, IGSF3, GORAB, TSC2, ZFHX3, PCNT, KRTAP4-7, TOPBP1, EN2, UNC93A, ZNF648, RARG, EXOC1, FAM216B, DHCR7, SHCBP1L, GREB1, PER1, HLA-C, PHRF1, GNMT, NOB1, ARHGEF15, NEB, IGFBP2, PCNX3, DOP1A, KCNQ1, SLIT2, PDYN, KCNG3, DDI2, PALB2, MTA2, TMC6, PTPRQ, KLF14, PRAMEF18, GLT1D1, ADGRB2, ABCA13, GTSE1, PCGF6, BEGAIN, OSBP2, TAS2R7, SLCO6A1, DENND4A, DEGS1, DCTN1, CENPF, NCOA2, REV1, SYCP2, IFI44, TRPV4, CASZ1, BCAN, DHX15, PNMA8A, DRP2, NTRK3, GRM7, PDE8B, ADH1C, SPECC1L, MGME1, NBAS, GAS6, OR5M3, TULP1, HIVEP2, ANKRD36, SDK2, PPIF, NOTCH4, CD300LD, AATF, THSD7A, GALNT18, CCL4L2, ATIC, NBEAL2, DNTTIP2, OR2D3, FADS2, ZNF264, MMP11, AKR7A3, WDR87, FCGBP, DNHD1, KCTD8, C10orf67, MYO5B, BNIP3, NUMA1, SORCS1, RHBDF2, RAD54L2, NR0B1, FBXW8, SBF1, ADGRE2, ELMOD2, PDE11A, GAN, COL4A5, SLC4A1AP, FAM178B, POC1A, RASSF1, RAB3GAP1, PRKDC, CMYA5, SRMS, INTS9, KIAA1549, TYW1B, ZNF831, PTPN11, B4GALNT4, IZUMO1, LHX6, SLC5A6, MARCHF8, ARID2, KLK5, SCRT1, NPC1L1, ZNF823, ATP6V1B1, ADAMTSL2, ANK2, SH3PXD2A, SLC7A10, CYP4F22, PNPLA7, ZNF672, ADAMTSL4, CACNA1E, KAT2B, MTHFD1L, ANPEP, ZFP30, NPIPB2, ZHX1-C8orf76, C4orf51, BCAS2, VIT, IGFL1, SLC41A3, PSMA7, DHX37, SEC31A, NPAS3, CDK13, RARRES1, UBE2R2, FGFR1, DAPK1, ADGRD2, SLC35A1, CDCA2, BAIAP2L2, LILRA2, IL12RB2, NR2C1, OR4X1, NDUFAF8, LAMA5, PDE3A, MTERF2, FAM133A, FBLN2, POP1, HCRT, TMEM210, CCNG2, KRT82, LILRB1, DYRK2, NUP153, ZSCAN18, SIM2, LRBA, CFAP157, STAU2, SLITRK5, MAST4, CYP4X1, EPHB6, KRT5, ARHGAP36, PRSS1, CPOX, MYLK2, P2RY4, ADCY6, SIPA1, PPP4C, ZSWIM8, DMBT1, TEF, JAK3, MECOM, RORA, LTBP4, GALNS, SEC63, SLITRK6, KCNK9, SYNPO2, GLTPD2, DCLRE1A, OR9G1, NABP1, CHAMP1, PLD2, H2AC13, SGK2, GDPD3, BSN, MBD1, BRAF, C19orf47, NFATC2IP, BCL2L14, KLHL7, TMEM59, VEZT, GSTT4, TANC1, AKAP9, ADGRD1, F8, SULT1C2, DNASE1L1, BDP1, TRIM48, CXorf58, TDRD6, SOCS1, TCHH, PDK4, ETFDH, SLCO4C1, TMEM132B, OSGIN2, AGPS, TRPM8, AHNAK, NPR1, SPTY2D1, CNTNAP3, KMT2D, CLEC12B, ZNF782, CUX1, ALMS1, TMCC3, PRR36, ERMAP, ALDOB, RASAL1, SVEP1, FSTL5, DISP3, ERAL1, SHROOM1, KCNA10, BEST4, FAM47B, PUS3, CHRNG, SERPINB6, MAP3K3, CCDC59, TAF1C, POLRMT, NOTCH1, SLC26A9, FASTKD5, SRRM4, UNC13B, NUP205, ZNF226, MAMDC4, PRKD3, KLHDC3, MAST3, TUBGCP6, ARMC8, SSBP3, TBC1D9, TMCC2, MUC5B, CCDC187, MYH7B, SIAH1, CENPN, MYO7A, MYO18B, MTSS2, TASL, AIDA, RADIL, TAF6L, ACADM, SHKBP1, MT-ND5

Column: Table_1.XLSX-DBTRG-05MG_mutations-Unnamed_28
Caption: Click here for additional data file
Genes (10): KMT2A, ALK, TLX3, TRB, RARA, PRRC1, JAK2, ETV6, CCND1, BRAF

Column: Table_1.XLSX-DBTRG-05MG_gene_fusions-Unnamed_1
Caption: Click here for additional data file
Genes (18): ITGA3, PRR12, MT-ATP6, RBMS3, SNX32, ZNF415, RAD54B, FGFR2, VIM, RDH13, ANO10, APP, ZNF83, KDM4C, EEF2, ZNF717, KRT8, BCAS4

Column: Table_1.XLSX-DBTRG-05MG_gene_fusions-Unnamed_2
Caption: Click here for additional data file
Genes (14): SLC6A16, MT-CO3, CARD8, RBMS3, COL14A1, ANO10, MT-ATP8, ACTB, TMSB4X, MT-CO1, VIRMA, CCL15, SULT2B1, TSEN34
